Source: Rummagene, which extracts columns of genes from supplementary tables. Genes are given as human symbols even where the study used another organism, and not in the table's order.

Genes (98): ATF2, ATF3, ATF4, ATF5, ATF6, BCL2L1, BDNF, BECN1, BNIP3L, CALCOCO2, CEBPB, CREB1, CRTC2, DDIT3, DNM1L, E2F1, EGR1, EIF2A, EPAS1, ESR2, FOS, FOXO1, FOXO3, FOXO4, FOXO6, HDAC6, HEY2, HIF1A, HSF1, IRF1, JUN, JUNB, KEAP1, LMX1A, LMX1B, LRRK2, MAPK1, MAPK14, MAPK3, MCL1, MEF2A, MFN2, MITF, MUL1, MYC, NACC1, NFE2L1, NFE2L2, NFKB1, NIPSNAP2, NR1H4, NRF1, OPA1, OPTN, PINK1, PPARA, PPARG, PPARGC1A, PPARGC1B, RAB5A, RAB5B, RAB5C, RAB7A, RARA, RB1CC1, RELA, RELB, RFX1, SIRT1, SIRT2, SIRT3, SIRT4, SIRT5, SIRT6, SIRT7, SMURF1, SOX2, SP1, SPATA18, SQSTM1, STAT1, STAT3, STING1, TAX1BP1, TBC1D17, TBK1, TFE3, TFEB, TFEC, TGM2, TNFAIP3, TP53, ULK1, USP8, XBP1, YY1, ZEB1, ZKSCAN3
Column: ACEL-23-e14118-s001.pdf-7-ensembl_gene_id

Genes (103): AKT1, AMBRA1, ATP13A2, BAG4, BCL2L13, BNIP3, BTRC, CAB39, CAB39L, CAMKK2, CASTOR1, CERS1, CIP2A, EEF2K, EIF4EBP1, ESR1, FBXO7, FIS1, FLCN, FNIP1, FNIP2, FUNDC1, GRB10, HDAC5, HRAS, HSPA1L, HTRA2, IGF2BP1, ITFG2, KRAS, LAMTOR3, LAMTOR5, LARP1, LGALS8, LPIN1, LRPPRC, MAPKAP1, MFN1, MIEF1, MIEF2, MIOS, MRAS, MTOR, NIPSNAP1, NPRL2, NPRL3, NRAS, PARK7, PHB1, PHB2, PIK3C2B, PIK3CB, PIK3CG, PIK3R1, PIK3R3, PIK3R5, PIK3R6, PRKAA1, PRKAA2, PRKAB1, PRKAB2, PRKAG1, PRKAG2, PRKAG3, PRKN, PRR5, RHEB, RNF185, ROCK1, RPS6KB1, RPS6KB2, RPTOR, RRAGA, RRAGD, RRAS, SAMTOR, SEC13, SEH1L, SESN1, SESN2, SESN3, SIAH3, SREBF1, SREBF2, STK11, STRADB, TBC1D15, TELO2, TOMM7, TSC1, TSC2, TTI1, UBE2D2, UBE2D3, UBE2L3, UBE2N, USP15, USP30, USP35, VCP, WDR24, WDR59, ZNF746
Column: ACEL-23-e14118-s001.pdf-8-ENSG00000168958; ACEL-23-e14118-s001.pdf-8-MFF

Genes (56): ATG13, ATP6AP1, ATP6AP2, ATP6V0A1, ATP6V0A2, ATP6V0A4, ATP6V0B, ATP6V0C, ATP6V0D1, ATP6V0E1, ATP6V0E2, ATP6V1A, ATP6V1B1, ATP6V1B2, ATP6V1C1, ATP6V1C2, ATP6V1D, ATP6V1E1, ATP6V1E2, ATP6V1F, ATP6V1G1, ATP6V1G2, ATP6V1H, CASTOR2, DAP, DEPDC5, DEPTOR, HDAC4, KICS2, KPTN, LAMTOR1, LAMTOR2, LAMTOR4, MAF1, MLST8, NPC1, NPC2, PIK3C2A, PIK3C2G, PIK3CA, PIK3CD, PIK3R2, PIK3R4, PPP2CA, PRKCA, PRR5L, RICTOR, RPS6KA1, RRAGB, RRAGC, SGK1, SLC38A9, STRADA, SZT2, TCIRG1, TTI2
Column: ACEL-23-e14118-s001.pdf-9-ENSG00000204673; ACEL-23-e14118-s001.pdf-9-AKT1S1

Genes (81): ATF2, ATP6V0A1, ATP6V0A2, ATP6V1B1, ATP6V1D, BNIP3L, BTRC, CAB39L, CEBPB, CERS1, CRTC2, DAP, DDIT3, DNM1L, E2F1, EEF2K, EGR1, EPAS1, FNIP2, FOS, FOXO1, FOXO6, FUNDC1, HDAC5, HRAS, HSF1, KPTN, LAMTOR5, LMX1A, LRPPRC, MAPKAP1, MCL1, MFF, MFN2, MIEF1, MRAS, MTOR, MUL1, MYC, NFE2L1, NFE2L2, NFKB1, NIPSNAP2, NRAS, NRF1, OPA1, PHB1, PHB2, PIK3R3, PIK3R6, PPARA, PPARGC1A, PRKAA2, PRKAG1, PRKAG2, PRKAG3, PRR5, RARA, RELA, RELB, RPS6KB1, SAMTOR, SEH1L, SIAH3, SIRT2, SIRT3, SIRT4, SIRT5, SP1, SPATA18, STK11, STRADB, TBC1D17, TFE3, TFEB, TGM2, TP53, TSC1, WDR59, XBP1, YY1
Column: ACEL-23-e14118-s001.pdf-10-AKT1; ACEL-23-e14118-s001.pdf-10-ENSG00000142208

Genes (73): ATF5, ATP13A2, ATP6V0A1, ATP6V1B1, ATP6V1D, CAB39L, CERS1, CRTC2, DNM1L, E2F1, EEF2K, EGR1, EPAS1, FOS, FOXO1, FUNDC1, GRB10, HDAC5, HRAS, ITFG2, JUN, LAMTOR5, LARP1, LRPPRC, LRRK2, MAPKAP1, MCL1, MFF, MFN2, MIEF1, MRAS, MUL1, MYC, NFE2L1, NFE2L2, NFKB1, NIPSNAP2, NPRL2, NRF1, OPA1, PHB1, PHB2, PIK3R3, PIK3R6, PPARA, PPARG, PPARGC1A, PRKAB2, PRKAG1, PRKAG2, PRKAG3, RARA, RELA, RELB, SAMTOR, SESN3, SIAH3, SIRT2, SIRT3, SIRT5, SPATA18, STAT3, STK11, STRADB, TBC1D17, TFE3, TFEB, TGM2, TP53, VCP, WDR24, WDR59, YY1
Column: ACEL-23-e14118-s001.pdf-11-AKT1; ACEL-23-e14118-s001.pdf-11-ENSG00000142208

Genes (39): ATP6V0A2, BDNF, CAB39L, DNM1L, EPAS1, GRB10, IRF1, ITFG2, KPTN, LRPPRC, MAPKAP1, MFF, MRAS, MYC, NFKB1, NIPSNAP2, OPA1, OPTN, PIK3C2B, PIK3CA, PIK3CB, PIK3R5, PPARA, PRKAB2, PRKAG2, PRKAG3, RB1CC1, RELA, RELB, RFX1, SESN3, STAT1, TFE3, TFEC, TP53, TSC1, WDR24, WDR59, ZEB1
Column: ACEL-23-e14118-s001.pdf-12-ATF5; ACEL-23-e14118-s001.pdf-12-ENSG00000169136

Genes (54): ATP13A2, ATP6V0D1, CEBPB, CIP2A, DNM1L, EEF2K, EIF4EBP1, EPAS1, FOS, FOXO1, FOXO6, GRB10, HDAC5, HDAC6, JUN, LPIN1, MAPK14, MAPKAP1, MFF, MRAS, NFKB1, NIPSNAP2, NPRL2, NPRL3, OPA1, PHB2, PIK3C2A, PIK3CB, PPARGC1A, PRKAA1, PRKAG3, RB1CC1, RELA, RICTOR, SIRT5, SPATA18, SREBF1, STAT3, STK11, STRADB, TBC1D17, TELO2, TFE3, TFEB, TP53, TSC2, TTI1, UBE2L3, USP15, USP35, USP8, VCP, WDR24, WDR59
Column: ACEL-23-e14118-s001.pdf-13-ATF3; ACEL-23-e14118-s001.pdf-13-ENSG00000162772

Genes (45): ATP13A2, ATP6V0C, BDNF, CIP2A, E2F1, EEF2K, EGR1, EPAS1, FOS, FOXO6, GRB10, HDAC5, HDAC6, JUN, LPIN1, MAPKAP1, MCL1, MFF, MIEF1, MYC, NFKB1, NIPSNAP2, NPRL2, NPRL3, PHB2, PIK3C2B, PIK3CB, PPP2CA, PRKAG2, PRKN, RB1CC1, RELA, SOX2, SPATA18, SREBF1, STAT1, STAT3, STRADB, TBC1D17, TELO2, TFE3, TSC2, TTI1, WDR24, WDR59
Column: ACEL-23-e14118-s001.pdf-14-ATF3; ACEL-23-e14118-s001.pdf-14-ENSG00000162772

Genes (58): ATP13A2, ATP6V0A1, ATP6V0E2, ATP6V1D, BTRC, CIP2A, CRTC2, DNM1L, EEF2K, EGR1, EPAS1, ESR2, FOS, FOXO1, HDAC5, HDAC6, HSPA1L, ITFG2, JUN, JUNB, LGALS8, MAPKAP1, MUL1, NFE2L2, NFKB1, NIPSNAP2, NPRL2, NPRL3, NRF1, OPA1, PPARA, PRKAB2, PRKAG1, PRKAG2, PRKAG3, RARA, RELA, RHEB, SEH1L, SIAH3, SIRT3, SIRT5, SPATA18, SREBF1, STAT3, STK11, STRADB, TBC1D17, TELO2, TFE3, TFEB, TGM2, TP53, USP35, VCP, WDR24, WDR59, YY1
Column: ACEL-23-e14118-s001.pdf-15-ATF3; ACEL-23-e14118-s001.pdf-15-ENSG00000162772

Paper: PMC11166359
